Gene lists read by software from the paper's tables and supplementary files (Rummagene). Names were converted to human gene symbols, whatever the organism studied; row order is not kept.

Genes (1925): LGALS3, PECAM1, PTGIS, RASGRP2, GNAI1, ACO1, PDGFRB, CLDN14, SLC9D1, SLC12A1, HMGN1, FBLN1, TGM2, TMEM213, AHNAK, ANKRD2, SSTR2, KRT10, SYNJ2BP, DYNC2I2, MCM6, ABRACL, RAB29, SLC16A12, TMEM50B, HSPD1, MGAT4B, CDKN1A, KCNMB4, SORD, PROM2, CTNNA1, ATP5MJ, UQCR11, RECQL5, SKP1, DACT3, ISYNA1, PCSK1N, ATP5MG, ITIH5, INF2, GPRC5B, TNFSF10, VAMP5, IFITM1, SLC7A8, DHRS3, RAP1B, CHRDL1, ATP5F1C, TPM4, UGT3A1, PTGS1, CMTM8, VWF, TP53I11, ARHGEF17, PALLD, CIRBP, NDUFA8, SLC48A1, ARHGEF3, ROBO4, HLA-DRB1, CD248, DACH1, CACNA1H, SIRPA, FERMT2, PREX1, GMDS, UQCRB, ABHD17C, AVPR2, NRGN, AZGP1, MYO1B, EHD2, BCAM, CLCNKA, RPS15A, FOLR3, NDUFB1, HSPA5, ARHGAP24, CYP17A1, GPC4, TAPBP, FXYD6, RPS3A, SLC11A2, ARPC2, RHOB, PTH1R, PRELP, TACSTD2, VSIR, CSF1, GOLIM4, ALS2CL, UQCRH, AKR1B1, STING1, MCRIP2, PIGR, SH3BP5, COL12A1, TJP1, GPR4, CBLB, TMSB4X, PPARGC1A, MBOAT7, EID1, PARVB, YBX1, TSKU, ISLR, CLIP3, ACMSD, DGCR6L, MRPS6, DOCK5, ITGB1BP1, TSPAN4, HSF1, KAT7, COBLL1, TUFM, FGFR1, ARL6IP1, NPR3, TCF4, MYL6, GALNT14, CD59, GJA4, DDN, METRNL, KL, CDK2AP1, HEG1, SDHA, MT-ATP8, PTPRN2, LAPTM4B, PNP, SLC22A12, CAV2, ETNK2, PAH, LDB3, RPS24, RIDA, GLYATL1, SLC3A1, ATP5F1D, NOTCH3, NUDT4, SLC17A3, MT-ND4L, PRR15L, OLFM4, MT-ATP6, SDHB, GRINA, RTL8C, RASD1, AQP3, FECH, RASL11B, MGLL, SERINC5, MBD2, ADH1B, TNFSF12, MLLT1, CCN2, ADD1, CDS2, RPS15, PCMT1, ACTC1, DCTD, CPVL, DAP, SNX3, HPS5, RRBP1, GYPC, S1PR3, NNT, JPT1, SLC16A7, CNNM2, IFI27L2, EPS8, ARPC5, CDC42EP4, GPX3, PTPRB, CD81, FAM20A, PROM1, NDUFB2, ITPKB, PTGER3, MAP6, GOLM1, GCGR, RHEB, TMEM207, MSN, MORF4L1, MTCH1, FABP4, NDUFB11, CCDC80, ATP1B3, NPR1, LGALS3BP, C11orf96, PGAP6, GLRX, RBM47, MFSD6, TSC22D3, ANAPC16, CEACAM1, FDX1, WASL, GPC3, LUM, DAD1, ABHD12, SOD3, KIRREL1, TMEM238, TMEM171, PIGQ, EIF3M, DSP, ATP6V1B1, NQO2, ACAT1, CA2, BMP7, THY1, SRGAP2C, SERINC1, ADTRP, CNDP2, DDC, HSPB7, TXN2, ATP1B2, AOX1, GAS1, BEX3, F8, KRT8, KLK6, FBXO2, CLIC5, TMEM120A, ANXA9, TMEM109, ITM2C, S100A4, SAT2, NGFR, PLN, ITM2B, GIMAP7, MAL, C11orf58, ZNF185, WTIP, ST3GAL4, HADHB, TMEM61, VCP, MAL2, APBB2, TMEM38B, EFNB2, FOSL2, TMEM141, TBXA2R, FN1, DMPK, TRMT112, RETREG1, SLC13A1, CCN4, SELENOP, NTRK2, ANXA5, ARPC1B, UQCRC2, RALBP1, B4GAT1, LTBP1, SCCPDH, CYB5R3, TSPAN8, ESRRB, ZDHHC6, UBE2QL1, STAC2, SCPEP1, RAB17, COX7B, SQOR, CARHSP1, KRT7, ATP1B1, PPP2CB, PHYHIP, SERF2, ANK2, CD82, APP, LAPTM5, FBXL15, PPP5C, SLC3A2, RUSC2, PDGFRA, SORBS1, RALYL, ANXA6, TFE3, SLC39A5, ESRRA, THRA, PALM, TXNRD1, AOC3, DNPH1, SLC25A29, CYP4A11, TP53I3, G0S2, ID1, CTNNBIP1, SNRPN, CASR, SAMD11, STARD3NL, ITGAV, PPA1, NUDT8, CHAC1, SRSF9, TCEA3, MSRA, NDUFS3, TLN1, SORBS3, COL4A2, CLEC14A, HLA-B, ENTPD5, MYLIP, POU3F3, MXRA5, SLC31A2, GNG7, PERP, CDH16, AGMAT, CLEC3B, MNS1, RPLP1, AVPR1A, NTRK3, CAVIN2, POSTN, UBC, NFKBIA, FHL2, YBX3, TPM2, SRGN, OGDHL, PKM, TPM3, KLK7, MPC2, PRKX, SH3GLB1, PSME1, CCDC85B, NRP1, ANXA11, OLR1, PDGFD, RGCC, ALDOA, RPL10, PTPRQ, MICOS10, PADI2, ZYX, SLPI, ABCC4, ITGA5, TSTD1, PTP4A3, MT-ND1, SMTN, ITLN1, MANSC1, NEBL, TNFRSF1A, DBI, TRIM2, PAIP2, PSMA1, HSPB1, SLA, IL32, UNC5B, MIF, QPRT, AOPEP, MUC6, RPS12, VCL, CLDN4, TMEM54, MPPED2, PLPP3, FABP1, ATP1A1, TUBB2B, COL3A1, DNAJC4, IQGAP2, SLC22A8, PDE4DIP, SAE1, SEMA5A, SLC7A2, RPS9, SYNPO2, SERPINB6, GABARAPL1, ACADVL, FMO1, ARF1, CKMT2, RPS3, FAM162A, TCF7L1, L1CAM, ELOB, PRR15, IVNS1ABP, DAB2, C1QL1, HEPACAM2, LRP1, EHHADH, SBDS, TAMALIN, TBC1D16, GATA5, DHRS4L2, ATOX1, TNFRSF12A, TBC1D1, SLC16A9, NOSTRIN, FGL2, ATP6V0A4, AKAP12, SLC5A10, HS6ST1, PDLIM2, PPP1R14A, AGXT2, EVA1B, KCNJ15, STARD10, S1PR1, OCIAD2, HPGD, PFN1, MYO1C, CLDN2, AOC1, RASL12, UQCRFS1, CFLAR, GPC6, CAPN2, DES, ITGA8, CR1, IER3, PLLP, TSPAN1, ATP6V1A, SCAMP5, PDHA1, CX3CL1, RPS5, SCNN1B, SMIM22, HOGA1, CES2, PTGER4, CCN1, GPM6B, ACSS1, MRPL28, PMEPA1, YWHAB, SLC6A19, MT-CYB, SPTAN1, SLC52A3, PFKL, TMEM123, HLA-DRB5, NDRG2, CCDC3, ATP5F1A, ACSM2B, CSRP2, SLC12A2, EMP2, ETS1, MT3, CHGB, HS3ST3B1, MDH2, MAGI2, LRFN4, CRYAB, NECAB1, SLC22A11, PHPT1, ADH1C, HSPG2, GMFG, RNF145, RRAGD, RPS27, DLC1, CRYL1, RBP5, SLCO2A1, GET1, ST3GAL6, NDUFS4, STOM, ETHE1, NHLRC4, MRPL36, LTBP4, WFDC2, GGT5, STAP1, SCARB2, LGALS1, CGNL1, RPLP2, EMP3, ATP5PD, SLC25A39, UQCC3, GSN, GABARAPL2, HSPA8, RPL13, IL33R, PIM3, TPT1, COMT, NT5DC2, PRXL2A, RAMP1, SLC34A3, MCCD1, NME4, CD24, TYRP1, SLC4A4, SEMA3C, PNMA1, FRZB, SLIT3, RASSF4, PARVA, PLCL1, APOL3, SUCLG2, ETFB, RERGL, NES, IL6ST, PKLR, CYP26B1, SLC25A6, GPRC5A, PTPN12, MTMR10, HNF4A, PAX8, COL1A2, COX8A, SGCB, WIPF3, ACSL4, CLDN8, KCNJ16, FAT1, MATN3, NPHS2, MT1X, TYRO3, TNNI1, LOC107983987, H1-10, LHFPL6, C3, HSPB2, TINAGL1, KRT19, NDUFV2, ANXA1, COX20, SPINT2, HLA-DPB1, DNAJA1, FTH1, SMS, UMOD, ASRGL1, ACAA1, ACVRL1, COASY, MRPS12, CRIM1, CRABP1, DEGS2, PCOLCE, DEGS1, FBXO21, RPS6KA2, ERG, TPM1, ATP6V0D2, NDUFS6, IDH2, ACTG1, SEL1L, CLTB, PDXK, RPL18, EPCAM, TUSC3, PDLIM4, RFLNB, SASH1, SPARC, KCNJ10, SPINT1, PTMA, SLC13A2, RGS2, PIEZO1, BBOX1, ACACB, LRRC32, C1S, CD163, AMIGO2, PLEC, MZT2B, SLC37A4, CTXN3, FTL, MAFB, CALD1, CFAP45, FAM43A, CD93, USP24, GIMAP6, CSPG4, UBL7, BKGD, TMEM178A, EFNB1, PLS3, TGFBR3, TBC1D4, MXD4, MYH11, SEMA3G, TMEM176B, RTN3, AMFR, PDPN, EDF1, CXCL14, C1QC, TNS3, SNTB1, CPXM2, TFF3, SCRN2, CFL1, SYNE1, APOM, CPE, PMPCB, XPNPEP2, DSG2, QDPR, CMBL, IL17RB, ARF4, BEX2, TNIP1, OPTN, TMEM37, GPT, AGT, DPP6, TSPAN14, NDUFA10, SGCE, CYC1, C1orf115, ITPRIP, KRT18, PTPN7, ECHS1, TBC1D9, TIMP3, EGR1, HTRA1, PGF, PLCB1, RNF152, HPN, CALU, KLK1, THAP4, CALM2, CLDN5, ID2, TENT5B, CLCN5, SNAI2, ARG2, FAM107A, CRIPTO, NINJ1, GIPC1, CSDC2, SLC4A2, MT1M, ALDH6A1, SELENOK, ABLIM1, CISD1, SLC25A42, PARD6G, F11R, PRDX5, PDCD6, VAMP3, EXOSC7, PRICKLE1, UCHL1, ATP5PB, HINT1, EMILIN1, BCL7C, RARRES2, LBH, CCDC107, MAOA, SLC22A7, CA12, EPHX1, IGFBP7, MT-ND3, SLC22A6, C1QTNF1, UQCC2, SLC12A3, ST14, TSC22D4, ERBB2, GPR160, ARMH4, EMID1, SLC25A11, RPS16, BICDL1, FAHD1, ACTN4, EPB41L5, CSTB, PPP1CB, PDE1A, MBNL2, SLK, ATP5PF, ECSCR, DNAJC11, ADM, HIPK3, PCMTD2, NR4A1, TMSB10, FOLR1, WWC3, COX4I1, ACSL1, DSTN, MFSD12, SLC2A1, MXRA7, CADPS2, ACSM3, ID3, RBP4, PDLIM5, COX7A1, HLA-DPA1, NAPSA, GNAS, IGFBP4, GP2, MT1H, TUBA4A, ARRDC4, TMEM45B, SHISA3, SPOCK2, MYADM, COMTD1, NUDT22, CDC50A, CPTP, SNAPIN, PMP22, RNF220, AFAP1L2, FLRT3, SH3GLB2, BMPR1B, SLC4A9, LAMA5, FSTL1, BRK1, MAP3K6, ADIRF, GIMAP8, COXFA4L2, EEF1A1, RAB11FIP3, CCND3, JAG1, KANK3, TMT1A, FLT4, DST, ASPNAT, ALDH4A1, ATP12A, ALDH1L1, F2R, HMOX1, RPL34, PLAC9, PRADC1, NKD1, SELENOS, PDZK1, IL4R, RDX, S100A2, NFASC, BMP2, YAP1, ATF4, ADGRF5, RRAS, QKI, AKR7A3, CD99, CAVIN3, DNAJC19, NDNF, PEAR1, PLXNB2, SLC44A4, CDC42EP3, FXYD1, UGT2B7, MYO1E, CTSA, RPL18A, TAGLN, PRSS23, RPL13A, SLC39A4, RNASE1, PCK2, DCXR, SLC38A1, CD151, OBSL1, HLA-DRA, CRB2, ICA1, DNM2, BSG, MPC1, GATA2, HMGCS2, RPS6, SNU13, SULF1, ECH1, CAPG, TCEAL4, PRDX3, H2AJ, NOTCH2, LAMC3, PXDC1, SLC45A1, MME, CLDN16, ACADS, INSYN1, FCN3, COL4A4, BGN, PPP1R3C, FOXD2, DDT, PTGER1, SLC66A3, TNC, PROS1, CD34, GATA3, CEBPB, SIM2, CHD3, TIMP1, ADGRF1, TRIM50, EPO, CSRP1, S100A8, COX6C, EIF4G2, LGMN, IRX1, ABI3, GFOD1, ATP6AP2, NOL3, VIPR1, NRDC, CFI, PLXND1, MT-ND5, NDUFA13, GLS, DDR1, CORO2B, SLC9A3, LGALS8, S100A13, MRGPRF, TMEM52B, SLC25A5, RAMP2, GNB1, ANXA4, COL6A1, FAM20C, PLVAP, BHMT2, RHOBTB1, RHBG, RAB31, SLC44A2, FGFR4, EMCN, TTYH3, CNN2, IL18, SLC43A1, HLA-A, FOXC1, WT1, RPL7A, MRPL33, CABP1, CD46, NPNT, EEF1D, VTCN1, CPNE2, REN, ZDHHC3, P3H2, DMKN, ELF5, AQP2, PPP1R12B, H3-3B, SDC3, RGS3, TMED5, MMP7, LIMS2, SNX10, PSAP, NDUFB7, KANK1, ELF3, KCNMB1, LMO2, MACF1, CREB3L2, PLEKHO1, ATP6V1D, NNMT, TMEM106C, EFHD1, UBE2J1, FABP3, IMPA2, HPD, MATN2, PLXNB1, HLA-C, TBCB, CITED2, BNIP2, CCL23, KCNQ1, TAGLN2, AEBP1, CXCL12, MAN1A1, RPS11, WFDC1, TCEAL9, TKFC, SPOCK1, MYBPH, CHI3L1, SSB, ARLN, IGFBP3, NEK7, ADAM9, MGAT1, RAMP3, EPHX2, DNER, MYO1D, CYSTM1, TANC1, PTGR1, CYB5A, GMPPA, DYSF, COMMD6, PLPP1, OAZ1, SLC25A10, SH3BGRL2, POLA2, ATP5IF1, ATP5PO, SLC7A9, FTCD, ECI1, EGFL7, ARRDC2, KIT, LLGL2, CALM1, CAV1, PLAAT4, GGT1, ADORA1, SYDE1, C1orf21, RAB25, CHDH, BMP1, SNCA, ITGA7, LAMB1, EPDR1, PKN1, PNKD, COL9A2, THSD7A, EFEMP1, GLDC, TIMP2, CTDSPL, RTN4, SLC5A3, ACTB, GSTK1, PCP4, HSPA12A, TFPI, FBLN2, GAS6, UQCRQ, TGFBR2, CELSR2, SLC39A8, LDHB, CHCHD2, FSCN1, SBSPON, COL4A3, AQP6, NBEAL2, HOXD8, CD63, GJA5, ASAH1, AURKAIP1, PRDX2, COA3, BAMBI, NTN4, CCND1, ABHD2, CTSB, YWHAZ, SLC34A1, SGK1, MRPL12, CUTA, GJA1, RPL26, KIFC3, HIF1A, ATP5MC1, PHGDH, ATP5MC3, AGTR1, ELOVL5, PRR13, ATP6V1G3, NFE2L2, SLC26A7, STK17B, MT-CO1, DEFB1, CAVIN1, IGFBP5, STAB1, ITPR3, AGPAT3, APOD, ARHGEF40, NOP53, ALPL, TFRC, PMM1, GTF2A2, CASKIN2, IP6K2, PLP2, CAPS, PLIN2, EEIG1, PDE2A, SYNPO, C1orf198, CALR, CDA, HIBADH, C1QA, TXNIP, RGS5, DHRS7, PODXL, TXNL4A, MT1G, ARHGEF26, ITM2A, SDCBP, LHX1, VGLL4, PTPRF, TRPM3, SLC67A1, VWA1, MT2A, VEGFB, CALCOCO2, RPL32, CEBPD, RPS13, EHD3, FYN, NICOL1, PFN2, APOE, BTG3, ACOT7, PTPRD, NEDD4L, PARM1, TMBIM1, PTPRO, YPEL3, PTP4A2, HEBP1, ITGB5, WASF2, GPRC5C, METAP2, WNK4, GAMT, LAMB2, DAAM2, MACROD1, TPI1, APOLD1, SYK, MRC2, DCDC2, NUPR2, FMC1, CLCNKB, SPTLC2, TMEM258, NDUFS7, TAX1BP3, RNASET2, FOS, NOX4, LOXL1, SRP14, SCNN1A, GLTP, RRAD, VDAC1, ALDH1A1, AMN, RPL41, PHTF2, ABCB1, PLAAT3, ATP5MK, TUBB2A, SMAD6, ICAM2, SERPINA1, MAP1B, TLR4, RPS2, MT-CO3, FHL1, RHOC, FLNA, TFAP2B, SLC7A7, ATP6V1C2, RPS8, NDUFB10, GULP1, COXFA4, UGT2A3, IGFBP2, NECTIN2, RPS19, FAM107B, FRMD1, TBX3, COL4A1, CUBN, MIOX, VKORC1, CAMK2N1, BIN1, PPDPF, ITGA1, SH3BGRL3, CADM1, FGD3, H3-3A, CAP1, CPAMD8, RPL31, ABR, PLCE1, BST2, SAT1, SCIN, CD9, PEPD, MARCKSL1, LY6E, ABLIM2, TMEM150C, LEPROT, ADGRG1, SDC1, C1QB, CRHBP, AP1S1, DPEP1, CFH, RIPOR1, AJUBA, DKK3, HYAL2, CD74, ATP5F1B, PHLDA2, FXYD2, SLC39A13, BTG2, HIKESHI, RAP1GAP, ILK, PLEKHJ1, DTX1, DAG1, TBX2, ADGRL4, ENPEP, GPSM1, ANPEP, SLC5A12, TUBA1A, HSPB8, MYLK, MYH10, S100A10, MAP3K21, SERPINA5, HSP90AA1, TMEM176A, MMAB, IRAG1, SERINC2, UCP2, SERINC3, GNAI2, AIF1L, ODC1, HACD3, COL4A6, CISD3, DPYSL2, TSPAN2, SCD5, RPL15, KIF12, TGFB1I1, TUBA1B, GMNN, CYCS, CPM, MFAP4, ACSM2A, NHSL3, HSPA2, GRB10, VIM, KDR, HES4, KNG1, S100A11, KCNK13, VAMP2, NRIP2, MSRB3, KLHL42, ARHGAP29, NHERF2, SUCNR1, MRPL34, NDUFS1, LOX, FSTL3, CLIC4, TNNT2, EMP1, DUSP1, AQP1, PDE9A, MYL12B, C12orf75, FKBP5, FBLN5, TFCP2L1, PBXIP1, AGRN, SPATS2L, SLC43A2, PAM, MGP, MYL6B, SLC38A2, CALB1, AK4, TSC22D1, SEC14L1, TCF21, TUBB6, CNN3, LMX1B, PPL, RCAN2, SELENOT, WSCD1, ACO2, TIE1, PTGDS, AXL, GADD45A, NEURL3, SLC36A2, PCOLCE2, USP46, THBS1, KLF10, PRR35, GSTM3, ADAMTS1, GIMAP1, SLC7A5, AGPAT2, FAM89A, JUP, MFGE8, MT-CO2, GPX2, PLCD3, UQCC5, ITGA3, PRSS8, ADRM1, LDB2, RPS27A, TACC1, PCBD1, MYL9, HLA-E, BEX5, COX7A2, FUOM, TMEM47, TEK, PVALB, ADGRE5, COL6A2, ATP5MC2, COX4I2, UQCRC1, SPARCL1, LTB, EMX1, EIF3K, NDN, SLC6A13, ESPN, RAC1, CD14, PLD3, APOC1, LRRN2, KCNK5, EDIL3, IFNGR1, B4GALT1, RCAN1, PHACTR1, JUNB, TOP6BL, PKP4, FAM3B, ENPP2, SFRP1, SPNS2, PDLIM7, NAMPT, EHBP1L1, NPHS1, LRP2, SCNN1G, TRIB2, RPSA, MTURN, NMRK2, PRAP1, TMEM72, ATP6V0B, ALB, SLC6A8, SUMO2, G6PC1, DDX5, GALM, MRPL41, MICOS13, CDC42EP1, DCBLD2, SH2D3C, EPN1, ANXA2, CHP1, APLP1, ESAM, S100A6, TNS2, KHK, HMGN3, CLDN7, CDH5, ITGB8, MMP2, DCN, HSP90B1, CNBP, RHOA, VEGFA, PRX, SHISA2, ATP5ME, NDUFA12, SNCG, USP2, MYH9, SLC27A2, SUN2, SPTSSA, APLN, PON2, VAPA, ZFP36, SELENOM, TNXB, PLA2R1, ACY3, TBC1D14, EGF, TYROBP, ECM1, IFI27, NPDC1, NQO1, PBLD, MADD, VCAM1, SEMA3F, ADRA2C, PRODH2, SPINK1, DCPS, HSPA1A, FAM151A, TPPP3, MGAT5, KCNJ1, IRX2, CLN5, SPP1, EEF2, RABAC1, AKR1A1, ALDH8A1, PLAU, NHERF1, CCL21, ARL2BP, CFD, BAIAP2, VDAC2, PTMS, PEBP1, NKAIN4, C5orf15, MYL12A, BMPR2, LMNA, EHD4, ARHGAP28, NDUFS8, MCAM, PFKFB3, NAA38, SOX18, TRPT1, CHST2, FCER1G, SERPINF1, CTSD, GOT1, SRGAP2B, FZD4, UPB1, CLIC1, ITGA6, CA4, RPS14, SULF2, TCN2, ATOH8, ESM1, HS6ST2, INMT, PEA15, IGFBP6, SELENOW, SYT7, MRPS18B, DNASE1, GPI, VSIG8, GRB14, TNS1, ATP10A, GIMAP4, PDK4, ENO1, CRYZ, COX7C, ACTA2, ELN, SMIM24, BDH2, RPS4X, NEDD9, NDUFB8, SPRY1, PTPN14, OSBPL1A, TMEM88, CRLF1, ARHGDIB, ERLN, ARF6, NOTCH4, RAPGEF3, NDUFB9, GSTP1, RBMS1, SMIM5, MAF, C12orf57, SPTBN2, C7, RBPMS, METTL9, GDF15, CBR1, EPAS1, ALDOB, RPS23, CDC42EP2, GSTA1, SLC25A4, NTNG1, SRGAP2, ZNF467, ACAA2, DUSP7, INPP5J, LGALS2, SLC25A33, SPTBN1, PDZK1IP1, PXMP2, SLC60A1, CRABP2, SLC13A3, NDUFA6, ACSF2, PLCG2, SELENBP1, QSOX1, LITAF, PPP1R1A, HSD11B2, SEMA3B, ACTN1, PSMB9, MT-ND2, FUCA1, FGF1, TM4SF1, FXYD3, CKB, SALL1, PLCXD2, TMTC1, KCTD12, ARHGEF12, TEX264, PHLDA1, HSPB6, GLYAT, NDUFC1, NDUFS5, ARL4D, WNK1, CTSH, BTNL9, PPP1R14B, LMOD1, EPOR, NDUFC2, OPLAH, PRKCA, ASS1, PHACTR2, NUPR1, TMBIM6, AP1S2, ITGB1, GALC, CYBRD1, RPL6, KLHL3, COX5A, SHANK3, ATP6V0A1, ERP27, LAPTM4A, FOXI1, CDKN1C, SUCLG1, LRP10, NDRG1, WDR72, PLTP, DUSP9, RNF186, DPYS, COX6A1, MT-ND4, CDH1, COX5B, SLC26A4, BHMT, CLTRN, TOB1, PDLIM1, GNG11, ST6GAL1, NDUFA11, CD47, PCCA, MXRA8, CMTM3, SLC5A2, GGT6, ENG, KLC1, COL1A1, CITED4, FRY, ADAM15, HOXB6, TMEM101, AIF1, HSD17B14, FLT1, HACL2, CRYBG1, CHCHD10, HCFC1R1, APLP2, CERS6, MTHFD2, AACS, TSPAN33, SLC16A5, ARHGAP23, RPL27A, CLDN10, FAM131C, NDUFV1, SLC14A1, SLC47A1, KLF7, TRPM4, HOXD9, SDC2, TMEM165, NAA20, SOST, IFITM3, SORT1, RGS10, MTSS1, PLG, TMEM98, MT1E, FAU, CNN1, CST3, ACP5, C1R, POMP, CYS1, LRRC8A, CRIP2, BEX4, SLC8A1, NAT8, CYFIP2, CLDN3, RPS21, RPL29, DNAJB9, SLC4A1, RDH10, ST6GALNAC3, FKBP1A, PPIF, GLUL, PCK1, PLAT, ATP6V0E1, EPS8L2, TRPM7, MUC1, SRI, GPD1, A2M, IFITM2, ITGA11, TSPAN7, TFAP2A, TMEM50A, INPP5K, COX6B1, DYNLL1, TRAPPC1, RASSF7, GADD45B, NDUFB3, B2M, PFKP, VASN, SLC4A11, PICALM, SERPING1, TTC38, GMPR, BACE2, MYCT1, VDR, TMPRSS2, F3, UBTD1, HINT2, COTL1, NR2F2, CLDN19, RACGAP1, ANKRD9, ECRG4, DYNLRB1, PLSCR1, CNP, TMEM204, FBP1, ESYT1, PTPN13, APOL1, FXYD4, ISG15, ENDOG, FAM24B, PSAT1, FAM171A1, DMRT2, BNIP3L, RHCG, RERG, MGST1, S100A16, TMEM174, KLF2, SHMT1, SRARP, CDHR5, CRIP1, PALS1, CLU, RASL11A, RNF7, SIL1, ETS2, POLR2L, FUT6, FKBP2, ARHGAP18, WFS1, GATM, F5
Column: jciinsight-6-147703-s071.xlsx-Supplemental_Table_1-gene
Caption: Supplemental Tables 1-10

Paper: PMC8262485
